Gene lists read by software from the paper's tables and supplementary files (Rummagene). Names were converted to human gene symbols, whatever the organism studied; row order is not kept.

Genes (6): PYGO2, TLE3, PLCB1, DHX33, CDK10, GCN1
Column: NIHMS1537448-supplement-SI_dataset_2.xlsx-SI_Dataset_S2_MAGMA-neural-gene-Unnamed_700
Caption: of 698 manually curated gene sets with a neural theme (subdivided into eight categories) (**Supplementary Dataset 2**)

Genes (7): VPS9D1, SLC39A13, HPS5, AGTPBP1, DERL2, DICER1, PIGQ
Column: NIHMS1537448-supplement-SI_dataset_2.xlsx-SI_Dataset_S2_MAGMA-neural-gene-Unnamed_701
Caption: of 698 manually curated gene sets with a neural theme (subdivided into eight categories) (**Supplementary Dataset 2**)

Genes (7): CUX2, MFRP, ZNF276, GARNL3, PKDCC, TMEM100, LDHA
Column: NIHMS1537448-supplement-SI_dataset_2.xlsx-SI_Dataset_S2_MAGMA-neural-gene-Unnamed_702
Caption: of 698 manually curated gene sets with a neural theme (subdivided into eight categories) (**Supplementary Dataset 2**)

Genes (7): FOXP2, FANCA, MMRN2, LDHC, SLC25A23, MIS12, TRIM2
Column: NIHMS1537448-supplement-SI_dataset_2.xlsx-SI_Dataset_S2_MAGMA-neural-gene-Unnamed_703
Caption: of 698 manually curated gene sets with a neural theme (subdivided into eight categories) (**Supplementary Dataset 2**)

Genes (7): LDHAL6A, USP7, SYNE1, FOXQ1, MAPK1, ANKFN1, MACC1
Column: NIHMS1537448-supplement-SI_dataset_2.xlsx-SI_Dataset_S2_MAGMA-neural-gene-Unnamed_704
Caption: of 698 manually curated gene sets with a neural theme (subdivided into eight categories) (**Supplementary Dataset 2**)

Genes (7): NPFFR2, SRGAP2, OSR2, SYT8, SPIRE2, B3GAT1, C17orf67
Column: NIHMS1537448-supplement-SI_dataset_2.xlsx-SI_Dataset_S2_MAGMA-neural-gene-Unnamed_705
Caption: of 698 manually curated gene sets with a neural theme (subdivided into eight categories) (**Supplementary Dataset 2**)

Genes (7): TWIST2, DGKE, TCF25, SMPD3, ZDHHC17, TSG101, GRM5
Column: NIHMS1537448-supplement-SI_dataset_2.xlsx-SI_Dataset_S2_MAGMA-neural-gene-Unnamed_706
Caption: of 698 manually curated gene sets with a neural theme (subdivided into eight categories) (**Supplementary Dataset 2**)

Genes (7): SIRT1, UEVLD, TUBB3, TSPYL4, LRIG3, TRIM25, ZKSCAN5
Column: NIHMS1537448-supplement-SI_dataset_2.xlsx-SI_Dataset_S2_MAGMA-neural-gene-Unnamed_707
Caption: of 698 manually curated gene sets with a neural theme (subdivided into eight categories) (**Supplementary Dataset 2**)

Genes (7): SMC3, AK7, TNNI2, DBNDD1, CRB1, AGO2, AKAP1
Column: NIHMS1537448-supplement-SI_dataset_2.xlsx-SI_Dataset_S2_MAGMA-neural-gene-Unnamed_708
Caption: of 698 manually curated gene sets with a neural theme (subdivided into eight categories) (**Supplementary Dataset 2**)

Genes (7): OTP, DNAJB9, APBB1, TTC8, DRC4, SPTY2D1, CUEDC1
Column: NIHMS1537448-supplement-SI_dataset_2.xlsx-SI_Dataset_S2_MAGMA-neural-gene-Unnamed_709
Caption: of 698 manually curated gene sets with a neural theme (subdivided into eight categories) (**Supplementary Dataset 2**)

Genes (7): HAPSTR1, TMEM86A, MMP24, GRM7, SRSF1, SCRIB, EDARADD
Column: NIHMS1537448-supplement-SI_dataset_2.xlsx-SI_Dataset_S2_MAGMA-neural-gene-Unnamed_710
Caption: of 698 manually curated gene sets with a neural theme (subdivided into eight categories) (**Supplementary Dataset 2**)

Genes (7): IGSF22, KAT6B, NRXN1, TRIM71, MYH13, ATP2B4, EPX
Column: NIHMS1537448-supplement-SI_dataset_2.xlsx-SI_Dataset_S2_MAGMA-neural-gene-Unnamed_711
Caption: of 698 manually curated gene sets with a neural theme (subdivided into eight categories) (**Supplementary Dataset 2**)

Genes (7): CELF5, CLCF1, LSP1, ITSN2, MKS1, EVC2, MYH8
Column: NIHMS1537448-supplement-SI_dataset_2.xlsx-SI_Dataset_S2_MAGMA-neural-gene-Unnamed_712
Caption: of 698 manually curated gene sets with a neural theme (subdivided into eight categories) (**Supplementary Dataset 2**)

Genes (7): MYH4, AMER1, SUPT4H1, MAPK8IP2, SPEG, EBAG9, MRGPRX2
Column: NIHMS1537448-supplement-SI_dataset_2.xlsx-SI_Dataset_S2_MAGMA-neural-gene-Unnamed_713
Caption: of 698 manually curated gene sets with a neural theme (subdivided into eight categories) (**Supplementary Dataset 2**)

Genes (7): RNF43, ZDHHC13, CLDN14, NCS1, NR4A2, SLC32A1, MYH1
Column: NIHMS1537448-supplement-SI_dataset_2.xlsx-SI_Dataset_S2_MAGMA-neural-gene-Unnamed_714
Caption: of 698 manually curated gene sets with a neural theme (subdivided into eight categories) (**Supplementary Dataset 2**)

Genes (7): MAPK4, RP1L1, TRPM6, HSF5, BACE1, CSRP3, MYH2
Column: NIHMS1537448-supplement-SI_dataset_2.xlsx-SI_Dataset_S2_MAGMA-neural-gene-Unnamed_715
Caption: of 698 manually curated gene sets with a neural theme (subdivided into eight categories) (**Supplementary Dataset 2**)

Genes (7): MRPL23, GSC, PEX5L, PLXNB2, ADPRM, SLC8A1, MTMR4
Column: NIHMS1537448-supplement-SI_dataset_2.xlsx-SI_Dataset_S2_MAGMA-neural-gene-Unnamed_716
Caption: of 698 manually curated gene sets with a neural theme (subdivided into eight categories) (**Supplementary Dataset 2**)

Genes (7): TOM1L2, PPP1R15B, AIPL1, TMEM220, SEPTIN4, DBX1, RAPGEF2
Column: NIHMS1537448-supplement-SI_dataset_2.xlsx-SI_Dataset_S2_MAGMA-neural-gene-Unnamed_717
Caption: of 698 manually curated gene sets with a neural theme (subdivided into eight categories) (**Supplementary Dataset 2**)

Genes (7): YWHAE, AGPAT3, WSCD1, RDH10, RHOT2, FKBP8, HTATIP2
Column: NIHMS1537448-supplement-SI_dataset_2.xlsx-SI_Dataset_S2_MAGMA-neural-gene-Unnamed_718
Caption: of 698 manually curated gene sets with a neural theme (subdivided into eight categories) (**Supplementary Dataset 2**)

Genes (7): SHC2, COX10, CLTC, PRMT3, QRICH1, GPR162, FREM1
Column: NIHMS1537448-supplement-SI_dataset_2.xlsx-SI_Dataset_S2_MAGMA-neural-gene-Unnamed_719
Caption: of 698 manually curated gene sets with a neural theme (subdivided into eight categories) (**Supplementary Dataset 2**)

Genes (7): SLC6A5, NKX2-3, PAX5, NGEF, PTK2, CDRT15, TBX4
Column: NIHMS1537448-supplement-SI_dataset_2.xlsx-SI_Dataset_S2_MAGMA-neural-gene-Unnamed_720
Caption: of 698 manually curated gene sets with a neural theme (subdivided into eight categories) (**Supplementary Dataset 2**)

Genes (7): SYNPO, FSCN2, HS3ST3B1, MDGA2, MCOLN3, MRC2, NELL1
Column: NIHMS1537448-supplement-SI_dataset_2.xlsx-SI_Dataset_S2_MAGMA-neural-gene-Unnamed_721
Caption: of 698 manually curated gene sets with a neural theme (subdivided into eight categories) (**Supplementary Dataset 2**)

Genes (7): SLC43A2, FBXO10, SPRED1, VAX2, NUP98, IGF2, MAP3K3
Column: NIHMS1537448-supplement-SI_dataset_2.xlsx-SI_Dataset_S2_MAGMA-neural-gene-Unnamed_722
Caption: of 698 manually curated gene sets with a neural theme (subdivided into eight categories) (**Supplementary Dataset 2**)

Genes (7): BMPER, PMP22, TEX2, SEMA4G, INS-IGF2, WHRN, ATP6V0D1
Column: NIHMS1537448-supplement-SI_dataset_2.xlsx-SI_Dataset_S2_MAGMA-neural-gene-Unnamed_723
Caption: of 698 manually curated gene sets with a neural theme (subdivided into eight categories) (**Supplementary Dataset 2**)

Genes (7): RHOBTB2, LTN1, PLXDC1, POLG2, INS, TEKT3, TAPT1
Column: NIHMS1537448-supplement-SI_dataset_2.xlsx-SI_Dataset_S2_MAGMA-neural-gene-Unnamed_724
Caption: of 698 manually curated gene sets with a neural theme (subdivided into eight categories) (**Supplementary Dataset 2**)

Genes (7): TMEM63B, TH, SMURF2, SLITRK5, GSX1, CDRT4, BICRAL
Column: NIHMS1537448-supplement-SI_dataset_2.xlsx-SI_Dataset_S2_MAGMA-neural-gene-Unnamed_725
Caption: of 698 manually curated gene sets with a neural theme (subdivided into eight categories) (**Supplementary Dataset 2**)

Genes (7): ANO5, CISH, GNA13, FKBP8, TVP23C-CDRT4, GIGYF2, SP8
Column: NIHMS1537448-supplement-SI_dataset_2.xlsx-SI_Dataset_S2_MAGMA-neural-gene-Unnamed_726
Caption: of 698 manually curated gene sets with a neural theme (subdivided into eight categories) (**Supplementary Dataset 2**)

Genes (7): CPLX1, BRWD3, ERC2, GAS2, RGS9, EFR3A, TVP23C
Column: NIHMS1537448-supplement-SI_dataset_2.xlsx-SI_Dataset_S2_MAGMA-neural-gene-Unnamed_727
Caption: of 698 manually curated gene sets with a neural theme (subdivided into eight categories) (**Supplementary Dataset 2**)

Genes (7): FBXW10B, CLCN3, AXIN2, ASPM, CD81, KIF26A, CTTNBP2
Column: NIHMS1537448-supplement-SI_dataset_2.xlsx-SI_Dataset_S2_MAGMA-neural-gene-Unnamed_728
Caption: of 698 manually curated gene sets with a neural theme (subdivided into eight categories) (**Supplementary Dataset 2**)

Genes (6): SLC24A5, FBXW10B, GRM4, NOLC1, PHGDH, LUZP2
Column: NIHMS1537448-supplement-SI_dataset_2.xlsx-SI_Dataset_S2_MAGMA-neural-gene-Unnamed_729
Caption: of 698 manually curated gene sets with a neural theme (subdivided into eight categories) (**Supplementary Dataset 2**)

Genes (6): KCNQ1, FBXO2, DIDO1, MICAL2, SUMF1, PRKCA
Column: NIHMS1537448-supplement-SI_dataset_2.xlsx-SI_Dataset_S2_MAGMA-neural-gene-Unnamed_730
Caption: of 698 manually curated gene sets with a neural theme (subdivided into eight categories) (**Supplementary Dataset 2**)

Genes (7): SH3PXD2B, HELZ, UNC5A, ADORA2B, NKX2-8, SLC5A12, FBH1
Column: NIHMS1537448-supplement-SI_dataset_2.xlsx-SI_Dataset_S2_MAGMA-neural-gene-Unnamed_731
Caption: of 698 manually curated gene sets with a neural theme (subdivided into eight categories) (**Supplementary Dataset 2**)

Genes (7): SEC23A, ZSWIM7, KRT80, FGF20, RSPO2, FIBIN, MED31
Column: NIHMS1537448-supplement-SI_dataset_2.xlsx-SI_Dataset_S2_MAGMA-neural-gene-Unnamed_732
Caption: of 698 manually curated gene sets with a neural theme (subdivided into eight categories) (**Supplementary Dataset 2**)

Genes (7): FREM2, CCDC34, TTC19, OXR1, NOL11, SLC17A5, ECM2
Column: NIHMS1537448-supplement-SI_dataset_2.xlsx-SI_Dataset_S2_MAGMA-neural-gene-Unnamed_733
Caption: of 698 manually curated gene sets with a neural theme (subdivided into eight categories) (**Supplementary Dataset 2**)

Genes (7): SMYD4, BPTF, LGR4, MYH10, HEYL, ATXN1L, CUBN
Column: NIHMS1537448-supplement-SI_dataset_2.xlsx-SI_Dataset_S2_MAGMA-neural-gene-Unnamed_734
Caption: of 698 manually curated gene sets with a neural theme (subdivided into eight categories) (**Supplementary Dataset 2**)

Genes (7): TBX10, ABI2, NBEA, SLC13A5, ZHX3, FBXW10, LIN7C
Column: NIHMS1537448-supplement-SI_dataset_2.xlsx-SI_Dataset_S2_MAGMA-neural-gene-Unnamed_735
Caption: of 698 manually curated gene sets with a neural theme (subdivided into eight categories) (**Supplementary Dataset 2**)

Genes (7): C17orf58, FCHO1, MIA3, BDNF, FGF22, MAP4, PRPSAP2
Column: NIHMS1537448-supplement-SI_dataset_2.xlsx-SI_Dataset_S2_MAGMA-neural-gene-Unnamed_736
Caption: of 698 manually curated gene sets with a neural theme (subdivided into eight categories) (**Supplementary Dataset 2**)

Genes (7): SLC5A10, KIF18A, BLOC1S3, INTU, MAPKBP1, YTHDC2, PRKAR1A
Column: NIHMS1537448-supplement-SI_dataset_2.xlsx-SI_Dataset_S2_MAGMA-neural-gene-Unnamed_737
Caption: of 698 manually curated gene sets with a neural theme (subdivided into eight categories) (**Supplementary Dataset 2**)

Genes (6): CNTN6, RIC1, MIB1, METTL15, GDF6, SACK1G
Column: NIHMS1537448-supplement-SI_dataset_2.xlsx-SI_Dataset_S2_MAGMA-neural-gene-Unnamed_738
Caption: of 698 manually curated gene sets with a neural theme (subdivided into eight categories) (**Supplementary Dataset 2**)

Genes (7): BHLHE22, IFIH1, BACC1, ALDH3A2, TEF, LHX8, SLC67A1
Column: NIHMS1537448-supplement-SI_dataset_2.xlsx-SI_Dataset_S2_MAGMA-neural-gene-Unnamed_739
Caption: of 698 manually curated gene sets with a neural theme (subdivided into eight categories) (**Supplementary Dataset 2**)

Genes (7): HTRA2, IL20RB, PHLDA2, JPH4, SLC47A2, CISD2, BCL6B
Column: NIHMS1537448-supplement-SI_dataset_2.xlsx-SI_Dataset_S2_MAGMA-neural-gene-Unnamed_740
Caption: of 698 manually curated gene sets with a neural theme (subdivided into eight categories) (**Supplementary Dataset 2**)

Genes (6): PCLO, MAP2K3, SPAST, UBQLN1, SKOR2, KCNA4
Column: NIHMS1537448-supplement-SI_dataset_2.xlsx-SI_Dataset_S2_MAGMA-neural-gene-Unnamed_741
Caption: of 698 manually curated gene sets with a neural theme (subdivided into eight categories) (**Supplementary Dataset 2**)

Genes (6): PCDHA13, CAMK2N1, ARL14EP, TRIB2, NEURL4, PAFAH1B1
Column: NIHMS1537448-supplement-SI_dataset_2.xlsx-SI_Dataset_S2_MAGMA-neural-gene-Unnamed_743
Caption: of 698 manually curated gene sets with a neural theme (subdivided into eight categories) (**Supplementary Dataset 2**)

Genes (6): MPPED2, ATP5PD, PROCA1, KMT2A, SETD5, GIT1
Column: NIHMS1537448-supplement-SI_dataset_2.xlsx-SI_Dataset_S2_MAGMA-neural-gene-Unnamed_744
Caption: of 698 manually curated gene sets with a neural theme (subdivided into eight categories) (**Supplementary Dataset 2**)

Genes (5): CERS2, IDS, PAX6, SYNGR2, RFLNB
Column: NIHMS1537448-supplement-SI_dataset_2.xlsx-SI_Dataset_S2_MAGMA-neural-gene-Unnamed_747
Caption: of 698 manually curated gene sets with a neural theme (subdivided into eight categories) (**Supplementary Dataset 2**)

Genes (5): USP36, ATMIN, TLX3, RCN1, CRLF3
Column: NIHMS1537448-supplement-SI_dataset_2.xlsx-SI_Dataset_S2_MAGMA-neural-gene-Unnamed_748
Caption: of 698 manually curated gene sets with a neural theme (subdivided into eight categories) (**Supplementary Dataset 2**)

Genes (5): RNF135, VSX1, MRGPRE, PER1, NAA38
Column: NIHMS1537448-supplement-SI_dataset_2.xlsx-SI_Dataset_S2_MAGMA-neural-gene-Unnamed_749
Caption: of 698 manually curated gene sets with a neural theme (subdivided into eight categories) (**Supplementary Dataset 2**)

Genes (5): OR1D5, CBX8, SHANK1, PDS5B, PRRG4
Column: NIHMS1537448-supplement-SI_dataset_2.xlsx-SI_Dataset_S2_MAGMA-neural-gene-Unnamed_750
Caption: of 698 manually curated gene sets with a neural theme (subdivided into eight categories) (**Supplementary Dataset 2**)

Genes (5): QSER1, ALDOA, OR3A2, ACTG1, GAL
Column: NIHMS1537448-supplement-SI_dataset_2.xlsx-SI_Dataset_S2_MAGMA-neural-gene-Unnamed_751
Caption: of 698 manually curated gene sets with a neural theme (subdivided into eight categories) (**Supplementary Dataset 2**)

Genes (5): TCP11L1, CCL2, HGS, DYNC1LI1, RAP1GAP
Column: NIHMS1537448-supplement-SI_dataset_2.xlsx-SI_Dataset_S2_MAGMA-neural-gene-Unnamed_752
Caption: of 698 manually curated gene sets with a neural theme (subdivided into eight categories) (**Supplementary Dataset 2**)

Genes (5): KIAA1549L, CCL7, AADAT, MYH10, DCAF6
Column: NIHMS1537448-supplement-SI_dataset_2.xlsx-SI_Dataset_S2_MAGMA-neural-gene-Unnamed_753
Caption: of 698 manually curated gene sets with a neural theme (subdivided into eight categories) (**Supplementary Dataset 2**)

Genes (5): CCL11, NTN1, CD59, MYO15A, KCNH7
Column: NIHMS1537448-supplement-SI_dataset_2.xlsx-SI_Dataset_S2_MAGMA-neural-gene-Unnamed_754
Caption: of 698 manually curated gene sets with a neural theme (subdivided into eight categories) (**Supplementary Dataset 2**)

Genes (5): CCL8, FBXO3, USP43, CHN2, CEND1
Column: NIHMS1537448-supplement-SI_dataset_2.xlsx-SI_Dataset_S2_MAGMA-neural-gene-Unnamed_755
Caption: of 698 manually curated gene sets with a neural theme (subdivided into eight categories) (**Supplementary Dataset 2**)

Genes (5): CAPRIN1, RCVRN, NRN1, CCL13, USP5
Column: NIHMS1537448-supplement-SI_dataset_2.xlsx-SI_Dataset_S2_MAGMA-neural-gene-Unnamed_756
Caption: of 698 manually curated gene sets with a neural theme (subdivided into eight categories) (**Supplementary Dataset 2**)

Genes (5): CCL1, NAT10, DACT1, LYNX1, CHMP1B
Column: NIHMS1537448-supplement-SI_dataset_2.xlsx-SI_Dataset_S2_MAGMA-neural-gene-Unnamed_757
Caption: of 698 manually curated gene sets with a neural theme (subdivided into eight categories) (**Supplementary Dataset 2**)

Genes (5): ABTB2, UCHL5, NACAD, MPPE1, OR3A3
Column: NIHMS1537448-supplement-SI_dataset_2.xlsx-SI_Dataset_S2_MAGMA-neural-gene-Unnamed_758
Caption: of 698 manually curated gene sets with a neural theme (subdivided into eight categories) (**Supplementary Dataset 2**)

Genes (5): ACTL6B, OR1E2, ESCO1, APIP, ARVCF
Column: NIHMS1537448-supplement-SI_dataset_2.xlsx-SI_Dataset_S2_MAGMA-neural-gene-Unnamed_759
Caption: of 698 manually curated gene sets with a neural theme (subdivided into eight categories) (**Supplementary Dataset 2**)

Genes (5): NCKIPSD, LRRC41, SPATA22, PDHX, SNRPD1
Column: NIHMS1537448-supplement-SI_dataset_2.xlsx-SI_Dataset_S2_MAGMA-neural-gene-Unnamed_760
Caption: of 698 manually curated gene sets with a neural theme (subdivided into eight categories) (**Supplementary Dataset 2**)

Genes (5): UNC45B, VPS54, TTC39C, KCNA2, SLC1A2
Column: NIHMS1537448-supplement-SI_dataset_2.xlsx-SI_Dataset_S2_MAGMA-neural-gene-Unnamed_761
Caption: of 698 manually curated gene sets with a neural theme (subdivided into eight categories) (**Supplementary Dataset 2**)

Genes (5): IMPACT, PAMR1, PCDHA4, CLIC5, SLC35G3
Column: NIHMS1537448-supplement-SI_dataset_2.xlsx-SI_Dataset_S2_MAGMA-neural-gene-Unnamed_762
Caption: of 698 manually curated gene sets with a neural theme (subdivided into eight categories) (**Supplementary Dataset 2**)

Genes (5): TRIM44, TAF4B, SLFN11, KIF21A, ADAM22
Column: NIHMS1537448-supplement-SI_dataset_2.xlsx-SI_Dataset_S2_MAGMA-neural-gene-Unnamed_763
Caption: of 698 manually curated gene sets with a neural theme (subdivided into eight categories) (**Supplementary Dataset 2**)

Genes (5): SLFN12, KCTD1, DTNA, MYO3A, LDLRAD3
Column: NIHMS1537448-supplement-SI_dataset_2.xlsx-SI_Dataset_S2_MAGMA-neural-gene-Unnamed_764
Caption: of 698 manually curated gene sets with a neural theme (subdivided into eight categories) (**Supplementary Dataset 2**)

Genes (5): COMMD9, CDH2, SEMA5B, PHF12, SLFN13
Column: NIHMS1537448-supplement-SI_dataset_2.xlsx-SI_Dataset_S2_MAGMA-neural-gene-Unnamed_765
Caption: of 698 manually curated gene sets with a neural theme (subdivided into eight categories) (**Supplementary Dataset 2**)

Genes (5): PFKM, DGCR8, PRR5L, TAF15, B4GALT6
Column: NIHMS1537448-supplement-SI_dataset_2.xlsx-SI_Dataset_S2_MAGMA-neural-gene-Unnamed_766
Caption: of 698 manually curated gene sets with a neural theme (subdivided into eight categories) (**Supplementary Dataset 2**)

Genes (5): TRAF6, PCDH1, CNGB3, TRPV3, KLHL14
Column: NIHMS1537448-supplement-SI_dataset_2.xlsx-SI_Dataset_S2_MAGMA-neural-gene-Unnamed_767
Caption: of 698 manually curated gene sets with a neural theme (subdivided into eight categories) (**Supplementary Dataset 2**)

Genes (5): PLCB1, SYT4, HEATR9, FEV, RAG1
Column: NIHMS1537448-supplement-SI_dataset_2.xlsx-SI_Dataset_S2_MAGMA-neural-gene-Unnamed_768
Caption: of 698 manually curated gene sets with a neural theme (subdivided into eight categories) (**Supplementary Dataset 2**)

Genes (5): EPG5, RAG2, AHI1, ZFYVE1, TRPV1
Column: NIHMS1537448-supplement-SI_dataset_2.xlsx-SI_Dataset_S2_MAGMA-neural-gene-Unnamed_769
Caption: of 698 manually curated gene sets with a neural theme (subdivided into eight categories) (**Supplementary Dataset 2**)

Genes (5): SHPK, ARRB1, NDE1, IFTAP, ARK2N
Column: NIHMS1537448-supplement-SI_dataset_2.xlsx-SI_Dataset_S2_MAGMA-neural-gene-Unnamed_770
Caption: of 698 manually curated gene sets with a neural theme (subdivided into eight categories) (**Supplementary Dataset 2**)

Genes (5): NWD1, MYO19, CC2D1A, PGAP2, CFAP53
Column: NIHMS1537448-supplement-SI_dataset_2.xlsx-SI_Dataset_S2_MAGMA-neural-gene-Unnamed_771
Caption: of 698 manually curated gene sets with a neural theme (subdivided into eight categories) (**Supplementary Dataset 2**)

Genes (5): TCF4, KDM4B, PIGW, RHOG, MKS1
Column: NIHMS1537448-supplement-SI_dataset_2.xlsx-SI_Dataset_S2_MAGMA-neural-gene-Unnamed_772
Caption: of 698 manually curated gene sets with a neural theme (subdivided into eight categories) (**Supplementary Dataset 2**)

Genes (5): EPB41L3, SEMA4C, RTN4R, GGNBP2, STIM1
Column: NIHMS1537448-supplement-SI_dataset_2.xlsx-SI_Dataset_S2_MAGMA-neural-gene-Unnamed_773
Caption: of 698 manually curated gene sets with a neural theme (subdivided into eight categories) (**Supplementary Dataset 2**)

Genes (5): PKP3, FEZF2, SERPINB5, PTPN11, DHRS11
Column: NIHMS1537448-supplement-SI_dataset_2.xlsx-SI_Dataset_S2_MAGMA-neural-gene-Unnamed_774
Caption: of 698 manually curated gene sets with a neural theme (subdivided into eight categories) (**Supplementary Dataset 2**)

Genes (5): ZC3H4, TNPO2, LRRC4C, MRM1, SLC6A15
Column: NIHMS1537448-supplement-SI_dataset_2.xlsx-SI_Dataset_S2_MAGMA-neural-gene-Unnamed_775
Caption: of 698 manually curated gene sets with a neural theme (subdivided into eight categories) (**Supplementary Dataset 2**)

Genes (5): DAND5, ANAPC1, SHPK, CRTAC1, RRM1
Column: NIHMS1537448-supplement-SI_dataset_2.xlsx-SI_Dataset_S2_MAGMA-neural-gene-Unnamed_776
Caption: of 698 manually curated gene sets with a neural theme (subdivided into eight categories) (**Supplementary Dataset 2**)

Genes (5): ANO9, LHX1, APOE, LYL1, NEIL3
Column: NIHMS1537448-supplement-SI_dataset_2.xlsx-SI_Dataset_S2_MAGMA-neural-gene-Unnamed_777
Caption: of 698 manually curated gene sets with a neural theme (subdivided into eight categories) (**Supplementary Dataset 2**)

Genes (5): CACNA1A, CTNS, API5, MCOLN3, ATXN1
Column: NIHMS1537448-supplement-SI_dataset_2.xlsx-SI_Dataset_S2_MAGMA-neural-gene-Unnamed_778
Caption: of 698 manually curated gene sets with a neural theme (subdivided into eight categories) (**Supplementary Dataset 2**)

Genes (5): LGR4, DOP1A, SLC1A6, ALKBH3, C17orf78
Column: NIHMS1537448-supplement-SI_dataset_2.xlsx-SI_Dataset_S2_MAGMA-neural-gene-Unnamed_780
Caption: of 698 manually curated gene sets with a neural theme (subdivided into eight categories) (**Supplementary Dataset 2**)

Genes (5): ELMOD1, ACCSL, P2RX5, NOTCH3, KCNQ3
Column: NIHMS1537448-supplement-SI_dataset_2.xlsx-SI_Dataset_S2_MAGMA-neural-gene-Unnamed_781
Caption: of 698 manually curated gene sets with a neural theme (subdivided into eight categories) (**Supplementary Dataset 2**)

Genes (5): ACCS, PLXNA3, DUSP14, ACLY, BRD4
Column: NIHMS1537448-supplement-SI_dataset_2.xlsx-SI_Dataset_S2_MAGMA-neural-gene-Unnamed_782
Caption: of 698 manually curated gene sets with a neural theme (subdivided into eight categories) (**Supplementary Dataset 2**)

Genes (5): CHRNA9, BCAN, OR10H5, HASPIN, EXT2
Column: NIHMS1537448-supplement-SI_dataset_2.xlsx-SI_Dataset_S2_MAGMA-neural-gene-Unnamed_783
Caption: of 698 manually curated gene sets with a neural theme (subdivided into eight categories) (**Supplementary Dataset 2**)

Genes (5): POMGNT1, HDLBP, GPR179, OR10H1, ALX4
Column: NIHMS1537448-supplement-SI_dataset_2.xlsx-SI_Dataset_S2_MAGMA-neural-gene-Unnamed_784
Caption: of 698 manually curated gene sets with a neural theme (subdivided into eight categories) (**Supplementary Dataset 2**)

Genes (5): TCF3, CD82, P2RX1, CHD7, DGCR2
Column: NIHMS1537448-supplement-SI_dataset_2.xlsx-SI_Dataset_S2_MAGMA-neural-gene-Unnamed_785
Caption: of 698 manually curated gene sets with a neural theme (subdivided into eight categories) (**Supplementary Dataset 2**)

Genes (5): RAPGEFL1, CCDC88A, TP53I11, PSAP, TPM4
Column: NIHMS1537448-supplement-SI_dataset_2.xlsx-SI_Dataset_S2_MAGMA-neural-gene-Unnamed_786
Caption: of 698 manually curated gene sets with a neural theme (subdivided into eight categories) (**Supplementary Dataset 2**)

Genes (5): RAB8A, VPS41, OR52K1, KRT12, TENM3
Column: NIHMS1537448-supplement-SI_dataset_2.xlsx-SI_Dataset_S2_MAGMA-neural-gene-Unnamed_787
Caption: of 698 manually curated gene sets with a neural theme (subdivided into eight categories) (**Supplementary Dataset 2**)

Genes (5): EHMT1, PRDM11, KRT23, HHAT, AP1M1
Column: NIHMS1537448-supplement-SI_dataset_2.xlsx-SI_Dataset_S2_MAGMA-neural-gene-Unnamed_788
Caption: of 698 manually curated gene sets with a neural theme (subdivided into eight categories) (**Supplementary Dataset 2**)

Genes (5): KRT40, ENAH, CHERP, SYT13, EML2
Column: NIHMS1537448-supplement-SI_dataset_2.xlsx-SI_Dataset_S2_MAGMA-neural-gene-Unnamed_789
Caption: of 698 manually curated gene sets with a neural theme (subdivided into eight categories) (**Supplementary Dataset 2**)

Genes (102): BORCS5, RAB3D, RAP2B, MEA1, SERPINE2, CALM3, PSD, PIP5K1A, SMS, MSI1, MORF4L2, PELI2, IRGQ, ZKSCAN1, GPI, ASPHD2, TENT4B, PABPN1, CELF5, PCBP2, S100PBP, DLG3, TNRC6B, CTBP1, IFIT5, ERH, PIAS2, TUSC1, PTP4A1, SAR1A, HMGN2, TMEM256, PEDS1, ZFAND6, RTN3, CIRBP, LSM1, TSNARE1, ZNF786, AKR1E2, XTBD1, TP53INP1, FGFBP3, VAPA, SLC25A51, PYM1, PPP1CB, UBFD1, ALYREF, MKNK2, AP5B1, GATAD2A, SPOCK1, STARD7, GOT2, KLHL36, TRA2A, SUMO2, IFNGR1, SEMA4D, GID8, COX16, EBPL, REXO2, ARL15, CALM1, PTP4A2, MDH2, EIF4E3, TRIB2, MAX, RAB6A, JUND, TFAP2A, RHOB, UBE2M, TIGD4, GNG2, RNF2, TOMM22, JPT1, ACOX1, VDAC1, CFAP161, YWHAH, MORF4L1, NDUFAF8, TMEM178A, NACC2, IL1RAPL1, PRELID3A, PRDX1, CNOT11, IER3IP1, RETREG3, HMGB1, ID4, TBL1XR1, ANXA7, RPL31, GABPB1, YWHAG
Column: NIHMS1537448-supplement-SI_dataset_1.xlsx-CRISPRi_TSNAREvsCTRL-FDR10-ensembl
Caption: conducted RNA-seq of 21-day NGN2-excitatory neurons with SNAP91 and TSNARE1 CRISPRa/i (Supplementary Fig. 3A–D, **Supplementary Dataset 1**)

Genes (104): RNF2, JUND, TMEM178A, PIP5K1A, PELI2, TMEM256, TBL1XR1, SPOCK1, PTP4A1, BORCS5, MKNK2, ZNF786, ANXA7, PIAS2, DLG3, ASPHD2, IER3IP1, XTBD1, TUSC1, MDH2, AP5B1, IRGQ, PRELID3A, UBFD1, S100PBP, PEDS1, MT-ND6, GPI, MEA1, TRIB2, GNG2, GATAD2A, AKR1E2, ARL15, ID4, PPP1CB, TNRC6B, EBPL, HMGN2, TFAP2A, MSI1, GOT2, SUMO2, IL1RAPL1, LSM1, RAP2B, HMGB1, VAPA, ZKSCAN1, VDAC1, NDUFAF8, PCBP2, MAX, UBE2M, YWHAH, FGFBP3, SAR1A, SERPINE2, TP53INP1, RAB6A, PYM1, NACC2, CALM3, RPL31, TSNARE1, RAB3D, SEMA4D, ZFAND6, TRA2A, IFNGR1, GID8, EIF4E3, TOMM22, IFIT5, MORF4L1, CTBP1, YWHAG, PRDX1, ALYREF, CNOT11, JPT1, STARD7, RHOB, SLC25A51, RTN3, GABPB1, CIRBP, TENT4B, ERH, CELF5, CFAP161, PABPN1, PSD, ACOX1, SMS, CALM1, KLHL36, REXO2, TIGD4, PTP4A2, MARCKS, RETREG3, MORF4L2, COX16
Column: NIHMS1537448-supplement-SI_dataset_1.xlsx-CRISPRi_TSNAREvsCTRL-FDR10-Gene_name
Caption: conducted RNA-seq of 21-day NGN2-excitatory neurons with SNAP91 and TSNARE1 CRISPRa/i (Supplementary Fig. 3A–D, **Supplementary Dataset 1**)

Genes (8): MAP2, CRHR1, MAP1B, LONRF2, MAPRE2, YWHAG, SNAP91, YWHAH
Column: NIHMS1537448-supplement-SI_dataset_1.xlsx-CRISPRa_SNAP91vsCTRL-FDR10-ensembl; NIHMS1537448-supplement-SI_dataset_1.xlsx-CRISPRa_SNAP91vsCTRL-FDR10-Gene_name
Caption: conducted RNA-seq of 21-day NGN2-excitatory neurons with SNAP91 and TSNARE1 CRISPRa/i (Supplementary Fig. 3A–D, **Supplementary Dataset 1**)

Paper: PMC6778520 (part 18 of 22)
